Paper: PMC11566330
Source: Rummagene, which extracts columns of genes from supplementary tables. Genes are given as human symbols even where the study used another organism, and not in the table's order.

Column: mmc1.xlsx-Table_S6-Table_S6_Marker_genes_in_myocytes_after_regrouping
Genes (1256): LINGO1, GPX1, MYH10, MYLIP, HSP90AA1, VEGFA, WFDC1, PECAM1, MT-ATP6, ADSS1, NMRK2, PDZD8, LAMTOR5, CD200, SYTL1, SLN, FYB1, JDP2, SMARCB1, ITGB1, UQCRC2, LIMA1, EIF3L, MORC4, COX7A2, ACAA2, EDC3, CREM, TTC7B, CRLF1, OAT, FKBP9, GALNT1, ACTB, KLF6, UTRN, CTSS, FBXO34, GRK3, TNFRSF1B, STK10, TBL1XR1, MYL6, DDX3X, RPS10, MTMR8, BAZ2B, LETM1, KLF13, PPP1R17, ZFAND2A, MT-ND4, HBEGF, LPIN2, ITIH5, HSPH1, WAPL, GRTP1, AOPEP, FOSB, LAPTM5, TARP, PNRC1, H3-5, NCKAP5, LAMC1, YWHAQ, TMEM185A, COBLL1, RCN2, ZFP36L1, VPS25, AGRN, MAP3K7, BAG5, RPL32, CCN1, PIAS1, MVB12A, MFGE8, CLEC3B, MYL12B, RSBN1L, ROCK1, PLPP3, RASGEF1A, RPS6, RPLP0, CCNL2, BCL6, S100A1, LAMP1, ZNF706, NPM1, SPTY2D1, HSPA4, LRRFIP1, ADAMTS12, MAPRE1, TMSB4X, CDC42EP4, IFIH1, ZYX, LHFPL6, COL3A1, FKBP5, TAGAP, YBX3, TNFSF8, RELL1, RPL23, ARRDC3, TXN, HSPA8, RPL37A, ETS1, MMP2, TBC1D4, LMOD1, ARF6, TENT5A, MT-ND6, PLSCR1, ACTG2, DNAJB2, ALCAM, CAPZB, GUCY1A2, CREBL2, SPARC, RPS7, SOD2, XBP1, PPARG, ANGPT2, AXL, HSPD1, DNAJC8, PITPNA, HOXA5, PELI3, P2RY8, IL2RG, TCIM, NIBAN1, TPT1, CTSA, CTSK, SGF29, MCRIP1, SYNE1, POLR2E, NDUFA12, ACADL, RPL23A, COX7C, GRK4, RBBP6, PSMA3, BTG1, TCEA3, ZEB2, ADAMTS9, PAPOLB, SYNM, UBB, ZFAND5, AK1, NBL1, ARPC1B, PER2, ARL4A, NT5C2, SBNO1, RPL36AL, RASD1, OXCT1, CYSLTR2, PPIC, SOCS1, SYNPO2, PRELID3B, CD28, CCDC88C, DBNDD1, RPL36, ANO1, RPS19, RRAD, IL1RAP, TMEM140, MTHFD2, LBH, ADAM17, JAK1, CHMP7, MID1IP1, CCNL1, KCNJ8, ID3, RILPL1, AMD1, POLR3G, HNRNPH2, APLP2, CYTH1, FMNL1, FZD4, THYN1, RBM33, KTN1, GEM, B3GNT2, EDNRA, EMP1, KAT2A, CD47, TMEM43, MRPL16, HTRA1, GSN, NDUFB3, TARDBP, C1QTNF2, IFNGR2, RPS8, HMGN1, VIM, SPTBN1, PPP2R5A, RSRP1, ELL, RPLP1, CNN1, BACH1, RPLP2, GNL2, MEIS2, CSNK1D, AQP1, YWHAH, SACS, CFD, CSRP2, SRSF6, FHL3, BCL11B, TGFB1, EML4, CHN1, NF1, IFNGR1, TGIF1, MEF2C, STON1, PTPN22, ECRG4, MCAM, RPS21, MYO1E, TAGLN, TNFRSF9, APBB2, TNRC6B, CAB39, ZFAND3, MAP3K8, IFRD1, CRISPLD2, FAF2, COL4A2, SNRNP27, PCBD2, PLS3, WBP1L, DENND1B, PHLDB2, UPF1, ITGA4, CAPZA2, BTBD10, CASP8AP2, RPL39L, IFI27L2, SYF2, THRAP3, CWC22, EOGT, ADAMTS5, HIVEP2, MARCKSL1, PEAK1, JAM3, ERP29, ZEB1, ARL6IP1, MT3, TTYH3, KPNA4, OGT, BDNF, SAMSN1, TIMP2, ANXA5, EIF1, TCF7, HNRNPAB, UBQLN1, IGF2BP3, FABP5, TUT7, ARPC3, RGS1, CD3E, SLK, CCSAP, RPS3A, MAPRE2, KANSL2, CDH13, PLEKHO1, FAM13C, ATF4, NRIP1, DLGAP4, STK26, TSPAN2, MT-ND3, IGFBP7, KLF2, HIC1, NHERF1, UBR2, LBR, RHOB, UQCRFS1, PARK7, CREBBP, VGLL4, TAOK3, EFHD1, RPL5, MAFF, NUB1, TFPI2, BRI3, MGAT4A, CD83, BAZ1B, CMPK1, TUBB4B, P4HA1, TMEM183A, SDC3, MT4, RLF, FLNB, CMIP, ARHGEF6, TLE4, REL, PLEKHA5, GABARAPL1, ADRA2B, TBL1X, PROS1, GLRX5, RPS17, NFE2L2, DSTN, CD247, BTF3, SLC38A2, RPS24, LYPD1, CAVIN1, TMSB15B, NR4A1, FGL2, COL6A1, SDHD, GCC2, NSD3, PDE4B, ATP1B1, EIF4EBP1, GRIP1, NME2, TGFB3, ZHX1, PBXIP1, SERTAD2, RPL29, RAF1, RSU1, NUP98, GUCY1A1, EZH2, DNMT3A, SDC2, RPL24, RPL35A, DYNLL2, EP300, PODN, HERPUD1, RPL35, TPPP, CD99, MARCKS, VOPP1, FIBIN, PPP1R3C, AKAP12, PAXBP1, TRABD2B, ANXA6, BTC, MYO9B, SOCS3, GNL3, NUAK1, CUL4A, GATD3, CNN3, ATP6V1C1, MTMR3, SPECC1L, HSPE1, SAP18, LASP1, PIK3R1, PHF3, UBE2R2, RPL8, MTHFSD, CHGB, EZR, PHTF2, HTR1B, CPM, ATP5PB, RPS14, MAFB, DCP2, PPP1R12A, WBP4, MAOA, NFKBIZ, NAV2, ID4, CAB39L, SBNO2, ACTR3, AGTPBP1, ST3GAL6, MRPS7, SMTN, SNRPD3, LRRC3B, CCL14, ATP5PF, GNAI2, SFPQ, HYOU1, MT-ND5, P2RY14, DCTN3, ALDOC, GLCCI1, CREG1, HIF1A, PGLS, WSB1, MAFK, ELOVL5, EIF3E, PPIL4, XPO7, CD151, CORO1C, GPC1, KIFAP3, UQCR11, PPFIBP1, CD44, ACTN1, NID1, PDPK1, FARP1, ARHGAP24, CD248, RBPMS2, RPL7, RGS3, CYRIA, ADAMTS4, RGS4, RPS13, RFESD, ARRDC2, MOB2, RPL27A, RASGRF2, PLEKHA3, COL8A1, GNAI1, MGAT3, DLL1, DIDO1, G3BP2, EVI2A, RBM24, ATP5ME, FAU, RPS25, TOB2, ATP5MF, RND3, TIPE3, ODC1, ARHGDIA, CALML4, SEMA5A, ZFHX3, VAV3, SCD, CDO1, CACNA2D1, ATP5MJ, TMED10, EEF1A1, ARPC2, ADSS2, RPL30, DLC1, PRRX1, MT-ND4L, CD48, FTH1, FOS, RASGEF1B, AQP11, ISCA1, ARAP2, RPS15, REEP5, RPS16, UBA52, BCL2L10, MXRA8, NMI, DOCK8, MUSTN1, RRAS, CDKN1B, KIF2A, DYNLT3, KLF10, NRBF2, UBE2D3, ZBTB11, DEGS1, PPP2R5C, EIF2AK3, STARD4, OSTF1, TPST1, EIF3H, GPX3, PTPN21, ANKRD11, MEF2B, TPM2, ITM2B, CASK, RBM38, PTPRC, EPB41, IGFBP2, NEXN, UQCRQ, SLC43A2, NBEAL2, FBXO3, C1D, PLXNB2, UBE2G2, NCK1, ADGRL2, CREBRF, HSPB1, SERP1, PRDX1, CDKN1A, UQCRHL, SLIT3, ANXA11, MYO1B, RPS27A, BATF, RASSF1, HSP90B1, RHOJ, PPP1CC, NFKBIA, FHL5, C3, NFIL3, EBF3, DAP, SLC20A2, DGKZ, SEPTIN7, KLHL6, PRRC2C, COL4A1, CD82, SUMO3, TMOD3, BBOX1, CST3, TNIP1, HADH, HSPA4L, C6orf62, CDC42, REM1, RPL3, JUN, CD81, ZBTB38, CDK6, GRAPL, ABCC8, SIRT1, MPHOSPH8, PHYHIPL, ALAS1, SLC25A17, PKN2, ELF1, FAM20A, TCEA2, APOA1, RUNX3, SDF4, UBTF, EEF1B2, DBNDD2, DEF6, ACTA1, SEMA3F, MTSS1, NACA, HIVEP1, NDUFB7, RC3H1, IQGAP2, DNAJB4, RRBP1, NCOR2, TRANK1, PDLIM3, SDCBP, GID8, EBF2, ZNF704, CBLB, RPL26L1, RAMP1, TLN1, RARB, CYTIP, SUMO2, RNF114, S100A4, APP, DNAJB1, SCP2, RPL9, BIRC3, SLC4A1, CKB, MAT2B, ARID3A, IREB2, MVP, ARID4B, DDX6, NDUFB5, CD3D, STAT3, GLIPR2, TMEM123, TUBB6, HMGCR, NSA2, DOCK2, LONRF1, RPL34, WIPF1, SLA, GPR183, SRPK2, MRPS26, MDN1, ACTN4, HPCAL1, DNAJA2, COL28A1, CA2, TPRG1L, HSPB7, MT-ND1, IL16, GJC3, TPR, CNN2, PCDHGC3, KICS2, INSIG1, NET1, MDH2, PTGDS, RPS27L, POSTN, TNFRSF11B, UPF2, ORAI3, ZBTB35, PRNP, PTPN2, FRA10AC1, DEK, BRD2, PTPN6, DES, PXK, GIGYF2, NRK, ASH1L, ARL6IP5, HTATSF1, STK38L, RPS3, EHD2, RDH5, ADD3, AEBP2, DNAJA4, TIPARP, PIM1, MCL1, ARHGAP29, RPS27, PPCS, ARHGAP21, PTGER4, MTPN, RNF146, SORBS2, FERMT2, RPS12, B2M, LGALSL, SNRPE, FXYD6, NRP1, ATP6V0E1, BHLHE40, ATP2A2, ACTA2, PPP1R9B, NDUFS7, CSRNP1, ANK3, PPIB, CDC42SE2, KIAA1671, PDK4, RTN4, EPS8, VPS4B, CALM2, HK2, YWHAB, RARRES2, TNFRSF21, VCPIP1, FYN, ZBTB1, RERG, KIAA0232, CTBP1, ID2, VDAC2, RPL13, WFS1, IPO5, UQCRB, SEPTIN6, STK17B, IDH2, SGCB, PSMA6, TMEM61, CNTRL, FAM133B, CYBA, RBP5, BAG3, TGFBR2, PDE3A, DPYSL2, HIGD1C, COMMD7, RPL11, ATP5MK, NFKB1, GNA13, MSRB3, ST6GAL1, CXCR4, LTA4H, SQSTM1, RPL27, COXFA4, IGSF21, IRF4, RASSF2, RPS11, RAB10, PPIA, NDUFA10, PTBP1, ZFC3H1, SH3D19, BAG2, RPL7A, GNAI3, FXR1, SLC12A2, EIF2AK4, NEDD9, HOPX, CD63, ATF3, NDUFA13, TMEM184B, BBX, IFI6, METRNL, SMARCA2, NDUFAF8, COX5A, CHCHD10, FN1, GTF2H5, TAPBP, MTUS1, RUBCNL, MAPKAPK3, PACSIN2, PDE4D, CSRP1, BNIP3, KCNAB1, BLCAP, COL6A3, BICD2, JARID2, PPDPF, TTLL7, YY2, TGFB1I1, RAB30, PDE3B, FADS1, CORO7, AKR1B1, PKLR, S100A6, SH3BGRL3, LY6E, HDGF, MAP3K5, GNG10, SEMA6B, SIK1, SNX10, SMDT1, BSG, GHITM, CYB561A3, MEF2A, NDUFAB1, SAMD12, ITGB2, ADAMTSL1, C1QTNF5, MYC, RDX, GNLY, MICU3, ZNFX1, STX19, COL5A1, PRRC2B, R3HDM4, THUMPD3, SNU13, PPP1CB, DMD, DNAJA1, RPS4Y1, SPTAN1, GSTM2, SERPINH1, RPS23, G0S2, EIF5, COX4I1, YTHDC1, TMEM131, SPRED1, CNBP, TXNIP, PCDH18, LRCH2, PDLIM5, RPL15, RASSF3, CLIC2, CDC42EP3, THBS1, MMD, NOP56, SAT1, PDGFA, FGF1, SH3PXD2A, KANSL1, MICAL2, SMCHD1, COL1A1, EVL, COL6A2, ASPN, WDR1, RPSA2, RASL11A, DUSP26, PSMA2, PDE5A, PELO, GJA5, TXNDC9, COTL1, SELENOO, SLC4A7, TGM2, TAL1, ARHGAP45, MTX2, HIVEP3, SERPINE2, CCDC50, MT-ND2, GNG2, C5orf24, N4BP1, AIF1L, NANS, FBXO32, IL2RB, NAPG, ARPC1A, BUD31, SYT11, CD36, DCUN1D2, PHLDA2, MAST4, SRI, CDH11, C1QBP, LCP1, RPL14, GADD45G, COX6C, ATP1A1, CHD2, RCAN2, ARPC4, MDH1, GPR20, KHDRBS3, RNF213, IGF1R, ATP5PD, TCERG1, CCNI, ANGPTL2, HES4, CTDP1, EHD3, TUT4, PLAC8, REV3L, ACP1, ELMO1, CALM1, RPL21, HERC2, LRPAP1, SLC7A6OS, MCFD2, SDHA, ZNF407, SYBU, SKP1, SPOPL, GLO1, KCNMB1, PRKAR1A, FABP4, RPS20, NR1H3, OASL, RAC2, RPL17, PNISR, CHCHD3, COL12A1, JAG2, HEXIM1, TRIB2, MICAL3, FAM162A, POU2F1, ALKAL2, AK2, SGMS2, USP25, RAB35, MIDN, TRAF5, KMT2E, TOMM6, HAGH, LFNG, USP48, SLC2A1, REV1, IKZF1, MAPK9, CDK11B, SLC25A25, FOXN2, ITPR1, MT-CO1, LCP2, EDF1, CDC25B, MACF1, SFRP1, PLAC9, NELL2, NR2F2, LY75, MARK3, PCF11, SSPN, PRDX6, MYL9, GSTM3, ADIPOR2, BRD1, DEGS2, LAPTM4A, HBA1, CHST15, PLOD1, ATP5F1B, ERRFI1, PEBP1, ENO1, NDUFS5, KANK3, OSTC, ITGAV, CYCS, ECM2, DKK3, GSC, TUBA1A, RFTN1, SVIL, MYH9, RUSC2, FAM107B, NREP, MARCHF6, IRF1, FOXG1, CRIP1, TUBB2B, AFF4, CAVIN2, LRRC42, DUSP5, CD109, XPO1, GADD45B, RPL37, PSMD9, HLF, SH3BGRL, PTEN, ACTC1, RPL31, CSF1, COPZ1, PHAX, APBB1IP, PIEZO2, EIF4E, USP15, LNPEP, EHMT1, MYLK, RGS2, LMO2, TAX1BP1, CCPG1, JAK2, RERGL, ITPK1, HHEX, RAB8B, LDHA, SEPTIN9, ACTR2, SLC6A6, SCCPDH, ATP5F1C, NHERF2, LAMB1, ANKRD44, TOMM7, PSTPIP1, COLEC11, PCDH19, AGO3, PARD3, VIPR2, SDC4, COL5A2, EXOC3, AVPR2, CAP2, COPS7A, MAP3K14, RPL18A, NDUFB9, ADIPOQ, MYH11, IP6K2, BTG2, CYB5R1, SLC7A2, TFPI, CYB5A, TPM1, PDLIM1, NDUFB6, EGR2, CHURC1, ATRX, BNIP3L, SLC35B2, DAG1, OPTN, RIOK3, UBE2H, ARHGAP15, CARD11, SLC25A5, MYCBP2, COX6A1, YPEL5, MEOX2, SLC25A36, NR4A3, SNRPD1, BZW2, SEPTIN11, SMOC1, PLK3, PSMD7, IRF8, SCIN, ARHGAP42, LAMA4, C4BPA, NFATC2, ZNF326, EEF1A2, PGF, RASA2, COXFA4L3, MYO1D, RGS5, EDEM1, TNFAIP2, ATP1B4, PDLIM7, ANGPTL4, ITM2A, FUBP1, THSD4, PMAIP1, TWSG1, BAK1, ATP5MC1, FILIP1, MBP, ARHGEF3, GAPDH, TCF12, RGS21, ATP2B1, ISCU, ICOS, ATP2B4, WDR43, BCL2L1, JMJD1C, RACK1, LRP1, DST, MAIP1, ANXA2, CCL4, LDHB, ADAMTS1, CFL2, DOCK10, HSPA5, IFIT5, COLEC10, RPL19, ACO2, CPN1, SEC61B
